Paper: PMC527872
Gene lists read by software from the paper's tables and supplementary files (Rummagene). Names were converted to human gene symbols, whatever the organism studied; row order is not kept.

Column: 1479-5876-2-34.nxml--Gene
Caption: in either RCC or melanomas (a selection of these genes is shown in Table **IV**)  Selected genes constitutively expressed by RCC and melanoma metastasesIFIT2ITGB7FLT3LGCORO1ASP110TNFRSF7CD37TAP2BTKCST7KLRG1RASGRP1ITGALCX3CR1KLRK1LILRB1SLC2A3CD3ZSLAASGR2LILRB2FGRMYO1FPILRACLCPPP3CCXLHSRF-1LLT1FMNL1ICOSgranzyme A
Genes (48): ARHGEF1 ASGR2 BRD4 BTN3A3 CARD14 CARD8 CD27 CD37 CD44 CD79B CLC CSAD CX3CR1 CXCR5 DGKZ DISC1 FYN GALNT3 GPSM3 GRK6 IDUA IFI16 IRF7 ITGAL KLRG1 KLRK1 LAPTM5 LCK LILRB1 LILRB2 LMO7 LSP1 LY96 MAP3K3 MAP4K4 MARCO MEF2B MYO1F NCOA3 NEBL PDE4DIP PHF21A PIK3CD PTPRJ SNX27 SP110 TAP2 ULK2

Column: 1479-5876-2-34.nxml--NAME
Genes (30): ASGR2 BTK CD247 CD27 CD37 CLC CLEC2D CORO1A CST7 CX3CR1 DNAH1 FGR FLT3LG FMNL1 ICOS IFIT2 ITGAL ITGB7 KLRG1 KLRK1 LILRB1 LILRB2 MYO1F PILRA PPP3CC RASGRP1 SLA SLC2A3 SP110 TAP2
